Paper: PMC6873744
Source: Rummagene, which extracts columns of genes from supplementary tables. Genes are given as human symbols even where the study used another organism, and not in the table's order.

Column: fpsyt-10-00843.nxml--Gene
Caption: 2 Mb, 10 SNPs were used as instrumental variables for telomere length ( Supplementary **Table 1**)  The genetic instruments for Mendelian randomization analysis of telomere length (exposure) and Alzheimer’s disease (outcome)TERCZNF208ACYP2OBFC1TERTCTC1ZBTB46NAF1DHX35PXKZNF676
Genes (10): DHX35, CTC1, STN1, TERT, ACYP2, ZNF676, ZNF208, PXK, ZBTB46, NAF1
